Paper: PMC4944959
Gene lists read by software from the paper's tables and supplementary files (Rummagene). Names were converted to human gene symbols, whatever the organism studied; row order is not kept.

Column: pone.0159457.s006.xlsx-S5_Table-Unnamed_1
Caption: 4 and 3 newly discovered genes ATM, TP53 and RAD54L in the top 30 (**S6 Table**)  Comparison of the top 30 prioritized genes for breast cancer based on MimMiner, Tanimoto and Combination.(XLSX)  Click here for additional data file
Genes (28): ABCE1, ATM, BCCIP, BLM, BRCA1, BRCA2, BUB1B, DMC1, ELAC2, EMSY, ERCC2, FANCD2, FANCG, GABRB1, HID1, HMG20B, IL3, MSH2, PCID2, PIK3CA, PTEN, RAD51, RAD51AP1, RAD54B, RB1, RNASEL, RPA1, TP53

Column: pone.0159457.s006.xlsx-S5_Table-Unnamed_2
Genes (29): ATM, BCCIP, BLM, BMPR1A, BRCA1, BRCA2, DMC1, EMSY, EXO1, FANCD2, FANCG, HMG20B, MLH1, MLH3, MSH2, MSH3, MSH4, PCID2, PIK3CA, PMS1, PMS2, PTEN, RAD51, RAD51AP1, RAD54L, RPA1, STK11, TP53, ZC3H11A

Column: pone.0159457.s006.xlsx-S5_Table-Unnamed_3
Genes (29): ATM, ATRX, BAP1, BCCIP, BLM, BRCA1, BRCA2, BUB1B, DMC1, EMSY, ERCC2, FANCD2, FANCG, GABRB1, HID1, HMG20B, IL3, MLH1, MSH2, PCID2, PIK3CA, RAD51, RAD51AP1, RAD52, RAD54B, RAD54L, RPA1, STK11, TP53
